Gene lists read by software from the paper's tables and supplementary files (Rummagene). Names were converted to human gene symbols, whatever the organism studied; row order is not kept.

Genes (579): AASDH, ABCG2, ABLIM2, ABRAXAS1, ACOX3, ADAM15, ADAMTS3, ADAR, ADD1, ADGRA3, ADGRL3, ADRA2C, AFAP1, AFF1, AFP, ALB, AMBN, AMMECR1L, ANAPC4, ANKRD17, ANTXR2, ANXA3, APBB2, APOC1, APOC2, APOC4, APOE, AQP10, ARAP2, AREG, ARHGAP24, ARHGEF11, ARHGEF2, ARL9, ART3, ASH1L, ASPNAT, ATP10D, ATP5ME, ATP8A1, ATP8B2, BCAM, BCAN, BCL3, BEND4, BGLAP, BIN1, BLOC1S3, BLOC1S4, BMP2K, BMP3, BOD1L1, BST1, BTC, C1QTNF7, C4orf36, C4orf50, CBLC, CC2D2A, CCDC149, CCDC158, CCKAR, CCNG2, CCNI, CCSER1, CCT3, CD38, CDKL2, CDS1, CEACAM19, CENPC, CEP135, CFAP141, CFAP184, CFAP299, CHIC2, CHRNA9, CHRNB2, CKM, CKS1B, CLASRP, CLK2, CLNK, CLOCK, CLPTM1, CLRN2, CNGA1, CNOT6L, COMMD8, COPS4, COQ2, CORIN, COX18, COX7B2, CPEB2, CPLX1, CPZ, CRABP2, CRACD, CRMP1, CSN1S1, CTBP1, CWH43, CXCL1, CXCL10, CXCL11, CXCL13, CXCL2, CXCL3, CXCL5, CXCL6, CXCL8, CXCL9, CYP27C1, CYTL1, DAP3, DCAF16, DCAF4L1, DCK, DCST1, DCST2, DCUN1D4, DGKQ, DHX15, DMP1, DMPK, DMWD, DOK7, DPM3, DRD5, DTHD1, EFNA1, EFNA3, EFNA4, EML2, ENAM, ENOPH1, ENTREP3, EPGN, EPHA5, ERCC1, ERCC2, ERCC3, EREG, ERVMER34-1, ETV3L, EVC, EVC2, EXOC1, EXOC3L2, FAM114A1, FAM13A, FAM184B, FAM193A, FAM47E, FAM47E-STBD1, FAM53A, FAM90A26, FBXL5, FBXO46, FDCSP, FDPS, FGF5, FGFBP1, FGFBP2, FGFR3, FGFRL1, FIP1L1, FLAD1, FOSB, FOXA3, FRAS1, FRYL, G3BP2, GABRA2, GABRA4, GABRB1, GABRG1, GAK, GBA1, GBA3, GC, GEMIN7, GIPR, GK2, GLMP, GNPDA2, GNRHR, GON4L, GPATCH4, GPR17, GPR4, GPR78, GPRIN3, GRK4, GRPEL1, GRSF1, GRXCR1, GSX2, GUF1, GYPC, HAPLN2, HAUS3, HAX1, HCN3, HDGF, HELQ, HERC3, HERC5, HERC6, HGFAC, HMX1, HNRNPD, HNRNPDL, HOPX, HPSE, HS3ST1, HSD17B11, HSD17B13, HTN1, HTN3, HTRA3, HTT, IBSP, IDUA, IGFBP7, IGSF23, IL6R, INSRR, IQGAP3, IRF2BP1, ISG20L2, IWS1, JAKMIP1, JCHAIN, KCNIP4, KCNN3, KCTD8, KDR, KHDC4, KIAA0232, KIT, KLB, KLC3, KLF3, KLHL5, KLHL8, KRTCAP2, LAMTOR2, LAP3, LCORL, LDB2, LENEP, LETM1, LGI2, LIAS, LIMCH1, LIMS2, LIN54, LMNA, LNX1, LRPAP1, LRRC66, LRRC71, LTAP1, LYAR, LYPD5, MAEA, MAN2B2, MAP3K2, MAPK10, MARK4, MED28, MEF2D, MEPE, METTL25B, MEX3A, MMRN1, MOB1B, MRFAP1, MRFAP1L1, MRPL1, MRPL24, MRPS18C, MSANTD1, MSTO1, MSX1, MTHFD2L, MTX1, MUC1, MUC7, MXD4, MYL5, MYO7B, MYPOP, N4BP2, NAA11, NAAA, NANOS2, NAP1L5, NAXE, NCAPG, NECTIN2, NELFA, NES, NFXL1, NICOL1, NIPAL1, NKPD1, NKX6-1, NMU, NOA1, NOP14, NPFFR2, NSD2, NSUN7, NTRK1, NUDT9, NUP210L, NUP54, NWD2, OCIAD1, OCIAD2, ODAM, ODAPH, OPA3, OPRPN, PACRGL, PAICS, PAQR3, PAQR6, PARM1, PBXIP1, PCDH7, PCGF3, PDCL2, PDE6B, PDGFRA, PDS5A, PEAR1, PF4, PF4V1, PGCKA1, PGM2, PI4K2B, PIGG, PIGY, PKD2, PKLR, PLAC8, PMF1, PMF1-BGLAP, PMVK, POLN, POLR1G, POLR2B, POLR2D, POU5F1B, PPARGC1A, PPAT, PPBP, PPEF2, PPM1K, PPM1N, PPP1R13L, PPP1R37, PPP2R2C, PRCC, PRDM8, PRKG2, PROC, PROM1, PSAPL1, PTPN13, PTTG2, PVR, PYGO2, PYURF, QDPR, QPCTL, RAB25, RAB28, RASGEF1B, RASL11B, RASSF6, RBM47, RBPJ, RCHY1, RELB, RELL1, REST, RFC1, RGS12, RHBG, RHOH, RIT1, RNF212, RNF4, RPL9, RSPH6A, RTN2, RUFY3, RUSC1, RXFP4, S100P, SAP130, SCAMP3, SCARB2, SCD5, SCFD2, SDAD1, SEC31A, SEL1L3, SEMA4A, SEPSECS, SEPTIN11, SFT2D3, SGCB, SH2D2A, SH3BP2, SH3TC1, SHC1, SHE, SHISA3, SHROOM3, SIX5, SLAIN2, SLBP, SLC10A4, SLC10A6, SLC25A44, SLC26A1, SLC2A9, SLC30A9, SLC34A2, SLC49A3, SLC4A4, SLC50A1, SLC75A1, SLIT2, SMG5, SMIM14, SMIM20, SMR3A, SMR3B, SNCA, SNRPD2, SOD3, SORCS2, SOWAHB, SPARCL1, SPATA18, SPINK2, SPMAP2L, SPON2, SPP1, SRD5A3, SRP72, SSR2, STAP1, STATH, STIM2, STK32B, STX18, SULT1B1, SULT1E1, SYMPK, SYT11, SYT16, TACC3, TADA2B, TAPT1, TBC1D1, TBC1D14, TBC1D19, TDRD10, TEC, TECRL, THAP6, THAP9, THBS3, TIGD2, TLR1, TLR10, TLR6, TMEM128, TMEM129, TMEM150C, TMEM156, TMEM165, TMEM175, TMEM33, TMEM79, TMPRSS11A, TMPRSS11B, TMPRSS11D, TMPRSS11E, TMPRSS11F, TNIP2, TOMM40, TPM3, TRAPPC6A, TRIM46, TRMT44, TSACC, TTC24, TXK, UBA6, UBAP2L, UBE2K, UBE2Q1, UBQLN4, UCHL1, UGDH, UGGT1, UGT2A1, UGT2B11, UGT2B17, UGT2B28, UGT2B4, UGT2B7, USO1, USP17L10, USP17L11, USP17L12, USP17L13, USP17L15, USP17L17, USP17L18, USP17L20, USP17L21, USP17L22, USP17L23, USP46, UTP3, UVSSA, VASP, VHLL, WDFY3, WDR1, WDR19, WDR33, WFS1, YIPF7, YTHDC1, YY1AP1, ZAR1, ZBED11, ZBTB49, ZBTB7B, ZCCHC4, ZFYVE28, ZNF112, ZNF141, ZNF155, ZNF180, ZNF221, ZNF222, ZNF223, ZNF224, ZNF225, ZNF226, ZNF227, ZNF229, ZNF230, ZNF233, ZNF234, ZNF235, ZNF283, ZNF284, ZNF285, ZNF296, ZNF404, ZNF45, ZNF518B, ZNF595, ZNF718, ZNF721, ZNF732
Column: NIHMS1662931-supplement-1662931_Supp_Tab1-2.xlsx-Colocalization_Results-Unnamed_2
Caption: TMEM175 expression in blood (posterior probability for H4 (PPH4) = 0.99; Fig. 3a and **Supplementary Table 1**

Paper: PMC7946812
